Paper: PMC11907007
Gene lists read by software from the paper's tables and supplementary files (Rummagene). Names were converted to human gene symbols, whatever the organism studied; row order is not kept.

Column: fimmu-16-1528363.nxml-Table_1-Marker
Genes (8): TLR7, SLIT2, ADRB2, CSF1, NLGN3, NF1, NGF, ASPNAT
